Paper: PMC9960582
Source: Rummagene, which extracts columns of genes from supplementary tables. Genes are given as human symbols even where the study used another organism, and not in the table's order.

Column: ijms-24-03742.nxml--Symbol
Caption: A summary of the analyses from Figure 6 and Figure 7 is shown in **Table 1**  Genes selected based on the RNAseq analysis according to the MED12 mutation statusCOL11A1MUC12FRMD5FCGBPEGFL6FN1KLK5ITGA9DCXWNT4WNT2WNT16CXCL13CBX8S100A1NDC80NTMRAB37PPP1R14CJAK3WIF1BMP7EZH2IGFBPL1MTMR8ATP5MC1P1CYP19A1S100A4HMX1CACNA1DRGS4
Genes (30): NTM, WIF1, DCX, CACNA1D, NDC80, CBX8, CYP19A1, PPP1R14C, WNT4, BMP7, WNT2, EGFL6, JAK3, CXCL13, COL11A1, S100A1, MUC12, HMX1, FRMD5, WNT16, KLK5, S100A4, RAB37, ITGA9, RGS4, IGFBPL1, MTMR8, EZH2, FN1, FCGBP
